Paper: PMC11543739
Source: Rummagene, which extracts columns of genes from supplementary tables. Genes are given as human symbols even where the study used another organism, and not in the table's order.

Column: 401_2024_2817_MOESM1_ESM.docx-3-Gene
Genes (6): AGAP3, CCL2, KCNT1, NPAS4, TARS3, XIRP1
